Gene lists read by software from the paper's tables and supplementary files (Rummagene). Names were converted to human gene symbols, whatever the organism studied; row order is not kept.

Genes (580): ABCC5, ABCG1, ACD, ACKR3, ACOT13, ACOT9, ACTL6A, ACVR1, ADA, ADAM12, ADAM23, ADAMDEC1, ADGRL3, AEBP1, AGRN, AIM2, AKR1B1, AKR1C1, ALCAM, ALMS1, AMIGO2, ANKRD10, ANO1, ANOS1, AP3M2, APMAP, APOBEC3B, APOC1, APOL1, ARPC1B, ARTN, ASNS, ASPM, ASPN, ATAD2, ATP1B3, ATP2B1, ATP2C1, ATP6V1C1, AURKA, AURKB, BAG2, BAMBI, BCL6, BGN, BHLHE41, BICD1, BID, BIRC5, BLM, BMP7, BORA, BPNT2, BRIX1, BST2, BUB1, BUB1B, C11orf24, C1S, CA9, CALB1, CALU, CBLB, CBS, CBX3, CBX6, CCL20, CCNA1, CCNA2, CCNB1, CCNB2, CCNE2, CD163, CDC20, CDC25B, CDC42EP3, CDC45, CDC6, CDCA3, CDH11, CDH3, CDK1, CDK14, CDK4, CDKN2A, CDKN3, CEBPB, CENPE, CENPF, CENPI, CENPM, CEP55, CERS2, CHEK1, CHODL, CHRM3, CHST15, CHST2, CKS1B, CKS2, CLIC4, COCH, COL10A1, COL11A1, COL1A1, COL1A2, COL3A1, COL4A1, COL4A2, COL4A5, COL5A1, COL5A2, COL6A2, COL6A3, COL7A1, COL9A3, CPT1A, CSAG2, CSE1L, CSGALNACT2, CST1, CTSK, CTTN, CUX1, CXCL1, CXCL10, CXCL11, CXCL13, CXCL8, DACT1, DBF4, DDX11, DDX39A, DDX60, DHCR7, DHRS2, DLGAP5, DLX2, DNA2, DNM1, DNMT1, DNMT3B, DPY19L1, DPY19L4, DRAM1, DSCC1, DSG2, DTL, DYNC1I1, E2F3, E2F6, ECT2, EIF2AK2, EN1, ENAH, ENO2, ENY2, EPB41L4B, EPCAM, EPHB4, ERVMER34-1, ETV5, EXO1, EZH2, F2R, FABP6, FADD, FADS3, FAM216A, FANCI, FAP, FAT1, FBN2, FBXO5, FEN1, FEZ1, FIRRM, FN1, FOXE1, FOXM1, FSCN1, FST, FSTL1, FTL, FUT8, FXR1, FZD2, FZD6, FZD7, GALNT6, GCLM, GEMIN2, GGH, GINS1, GINS2, GINS4, GLI2, GLS, GMNN, GMPS, GOLIM4, GOLM1, GPNMB, GPR161, GRB10, GREM1, GSDME, GTSE1, GUCY1A1, HACD3, HAT1, HDGFL3, HERC5, HEY1, HJURP, HLTF, HMGA2, HMGB3, HMMR, HOMER3, HOXA10, HOXB7, HOXC10, HOXD11, HSPBAP1, HSPD1, HSPE1, HSPH1, HTRA1, IFI30, IFI35, IFI44, IFI44L, IFI6, IFIT1, IFIT3, IFITM1, IGF2BP2, IGF2BP3, IGFBP3, IGFBP4, IGFBP7, IL36G, ILF3, INHBA, INHBB, INS-IGF2, IPO9, IQCJ-SCHIP1, IRS1, ISG15, ISLR, ITGA5, ITGA6, ITGAV, ITGB4, ITPR3, ITPRID2, JAG2, KCNS3, KDELR3, KHDC1L, KIF14, KIF15, KIF18A, KIF18B, KIF20A, KIF23, KIF2C, KIF4A, KLHL7, KNTC1, KPNA2, KRT17, KRT8, LAMA3, LAMB1, LAMB3, LAMC1, LAMC2, LAMP3, LAPTM4B, LARP6, LBH, LDHB, LGALS1, LOC100533997, LOX, LOXL1, LOXL2, LPCAT1, LRP12, LRP5, LRP8, LRRC17, LRRC8D, LSG1, LUM, LY6E, LY96, MAD2L1, MAGEA1, MAGEA11, MAGEA12, MAGEA2B, MAGEA6, MAGEF1, MARCKSL1, MCM10, MCM2, MCM3, MCM4, MCM6, MCM7, MDC1, MELK, MEST, MET, MFAP2, MFAP5, MFHAS1, MINPP1, MKI67, MLF1, MLIP, MLLT11, MMD, MMP1, MMP10, MMP11, MMP12, MMP13, MMP2, MMP3, MMP9, MNAT1, MORC2, MRE11, MRGBP, MRPS17, MSANTD3-TMEFF1, MSH2, MSH6, MTCL1, MTERF3, MTHFD2, MYBL1, MYBL2, MYH10, MYO10, MYO1B, MYO5A, NASP, NCAPD2, NCAPG, NCAPG2, NCAPH, NCF2, NDC80, NEDD9, NEK2, NELL2, NEMP1, NETO2, NFATC1, NFE2L3, NID1, NID2, NIPSNAP2, NPTX2, NRCAM, NRN1, NTS, NUAK1, NUDT1, NUDT11, NUP107, NUP155, NUSAP1, ODC1, OIP5, OLFM1, ORC6, OSR2, P3H4, P4HA1, PAICS, PAK2, PANX1, PARP12, PARP2, PBK, PCLAF, PCNA, PCOLCE, PCOLCE2, PDGFA, PFN2, PGF, PHOSPHO2-KLHL23, PIMREG, PITX2, PLA2G7, PLAG1, PLAT, PLAU, PLAUR, PLOD1, PLOD2, PLOD3, PLTP, PLXNA1, PMEPA1, PNO1, POGLUT2, POLA2, POLE2, POLQ, POLR2H, POLR2K, POPDC3, POSTN, POU2AF1, PPFIA1, PPT1, PRC1, PRKDC, PRNP, PROCR, PRPS1, PRR5-ARHGAP8, PRSS23, PSMB9, PSRC1, PTDSS1, PTH2R, PTHLH, PTK2, PTP4A3, PTPRK, PUS7, PXDN, RAD21, RAD51, RAD51AP1, RAD54B, RAD54L, RADX, RAI14, RARRES1, RBP1, RFC3, RFC4, RFC5, RHOBTB3, RIF1, RNASEH2A, RPA3, RPL39L, RRM2, RSAD2, RSRC1, RUNX3, RUVBL1, S100A8, SAV1, SCARB1, SCCPDH, SCRN1, SEL1L3, SEMA3C, SERPINE1, SERPINH1, SFRP4, SH3BP4, SHANK2, SHCBP1, SHOX2, SINHCAF, SIX1, SLC12A7, SLC12A8, SLC16A1, SLC20A1, SLC25A32, SLC25A36, SLC2A1, SLC33A1, SLC38A6, SLC39A14, SLC39A6, SLC3A2, SLC6A8, SLC7A11, SLCO1B3, SMYD3, SNAI2, SNAPC1, SNX10, SOAT1, SOCS1, SOX4, SPAG5, SPANXA2, SPARC, SPATS2, SPC25, SPOCK1, SPP1, SSB, STAT1, STC1, STC2, STEAP1B, STIL, STK3, STMN1, SULF1, TAF1A, TBC1D31, TBL1XR1, TCF3, TEAD4, TFRC, TGFBI, TGIF2, TGS1, THAP10, THAP12, THBS1, THBS2, THY1, TIMELESS, TIMP1, TIMP3, TIPIN, TK1, TMEM132A, TMEM135, TMEM158, TMEM185B, TMEM38B, TMEM45A, TMSB15B, TNC, TNFAIP3, TNFAIP6, TOP2A, TOPBP1, TOR3A, TPX2, TRA2B, TRAF5, TRAM2, TRIB2, TRIP13, TTI1, TTK, TUBB2B, TUSC3, TWIST1, TXNRD1, TYMS, U2SURP, UBE2C, UBE2S, UCHL1, VCAM1, VCAN, VOPP1, VRK1, WDHD1, XCL1, XCL2, YEATS2, ZIC1, ZNF232, ZNF532, ZWILCH, ZWINT
Column: mmc1.xlsx-up-regulated_DEGs-Gene_symbol
Caption: Multimedia component 1

Genes (691): ABCA5, ABCA8, ABHD5, ABLIM1, ABLIM3, ABR, ACAA1, ACADM, ACADVL, ACOX1, ACOX3, ACP3, ACTG2, ACTR1A, ADGRF1, ADGRG6, ADGRL2, ADH1B, ADH7, ADIRF, ADRB2, AGA, AGFG2, AHNAK, AHNAK2, ALAD, ALDH1A3, ALDH2, ALDH3A1, ALDH3A2, ALDH3B2, ALDH9A1, ALG9, ALOX12, ALOX15B, ALOX5, ALS2CL, AMOTL2, ANO10, ANXA1, ANXA11, ANXA3, ANXA8L1, ANXA9, AQP1, AQP3, ARAP2, ARB2A, AREG, ARF4, ARF6, ARHGAP10, ARHGAP32, ARHGEF10L, ARK2N, ARL4D, ARL6IP5, ARPC2, ASCC2, ASL, ATP10B, ATP1A2, ATP6V1D, ATP8A1, BAIAP2, BBIP1, BBOX1, BCAP29, BEX4, BHLHE40, BLNK, BLVRB, BLZF1, BMAL2, BSPRY, C1GALT1, C1orf116, C7, CALCOCO2, CALM3, CALML3, CAMK2N1, CAMSAP1, CAPG, CAPN1, CAPN5, CAPNS1, CARHSP1, CASP4, CAST, CBR3, CCDC6, CCDC69, CCNG2, CCSER2, CD207, CD24, CD55, CD59, CD99, CDA, CDK19, CDK7, CDKN2AIP, CDS1, CEACAM1, CEACAM5, CEACAM6, CEACAM7, CEP15, CERS4, CES2, CFD, CH25H, CHFR, CHMP2A, CHMP2B, CHP1, CITED2, CLCA2, CLCA4, CLCN3, CLDN4, CLDN7, CLIC3, CLIP1, CLOCK, CLTB, CMAS, CNGA1, CNN1, CNN3, CNPPD1, COBL, COBLL1, COL14A1, COXFA4L2, CPEB3, CPNE3, CPPED1, CRABP2, CRAT, CRCT1, CRIP1, CRIP2, CRISP3, CRNN, CRYAB, CRYBG2, CRYL1, CST6, CSTA, CSTB, CUL4B, CWH43, CXCL12, CXCR2, CYP11A1, CYP1B1, CYP2C18, CYP2C9, CYP2E1, CYP2J2, CYP3A5, CYP4B1, CYP4F3, DAAM1, DBNDD1, DDAH1, DEFB1, DENND1B, DENND2D, DENND4C, DEPTOR, DESI1, DHCR24, DHRS1, DHRS9, DIO2, DMXL1, DNAJB1, DNASE1L3, DOCK9, DOK4, DOP1B, DPYD, DSC2, DSG1, DSG3, DUOX1, DUSP1, DUSP22, DUSP5, DYNLT3, ECHDC2, ECM1, EDN3, EHD3, EHF, ELF3, ELK3, ELL2, ELMO2, ELOVL4, ELOVL6, EMC3, EML3, EMP1, ENDOU, ENSA, ENTREP1, EPB41L3, EPB41L4A, EPHA1, EPHA2, EPHX2, EPHX3, EPN3, EPS8L1, EPS8L2, ERBB2, ERBB3, EREG, ERO1A, ESPL1, ETFDH, ETHE1, EVPL, EXOC1, EXPH5, EYA2, EZR, FAM107A, FAS, FBXL5, FBXO3, FCER1A, FGFBP1, FHL1, FLG, FLII, FMO2, FNDC4, FOS, FOSB, FRMD4B, FUT2, FUT3, FUT6, FYCO1, GABRP, GALE, GALNT1, GALNT12, GALNT7, GAS7, GATM, GCHFR, GCNT3, GDPD3, GIPC2, GJB5, GLTP, GMDS, GNA15, GNAI3, GNE, GOLGA2, GOLGA4, GPD1L, GPRC5A, GPX3, GRAMD1C, GRN, GSN, GULP1, GYS2, H1-2, H2AC6, HBA2, HCAR3, HEBP2, HERC6, HIGD1A, HLF, HMGCR, HMOX1, HNMT, HOMER2, HOPX, HPGD, HPSE, HS3ST1, HSD17B4, HSDL2, HSPA2, HSPB8, ID4, IL13RA1, IL18, IL1A, IL1R2, IL1RN, IL36A, IL36RN, INPP1, ITCH, ITM2A, ITPKC, ITPR2, ITSN2, IVL, JAK2, KANK1, KAT2B, KDM6A, KIAA0232, KLF4, KLF5, KLF6, KLHL2, KLK10, KLK11, KLK12, KLK13, KLK6, KLK7, KLK8, KRCC1, KRT13, KRT15, KRT24, KRT4, KRT6B, LAMP2, LCN2, LDAF1, LGALS3, LGALS7B, LGR4, LIMCH1, LMBRD1, LMO2, LPAR1, LPAR6, LPIN1, LRBA, LRP10, LRRFIP2, LY6D, LY6G6C, LYPD3, MAB21L4, MACO1, MACROH2A1, MAF, MAFF, MAL, MALL, MANSC1, MAOA, MAOB, MAP3K9, MAPK13, MARCHF5, MAST4, MCL1, ME1, MECOM, MEGF9, MEIS1, MFSD1, MGLL, MGST2, MINDY1, MOSPD1, MOXD1, MPC1, MPZL2, MREG, MSMO1, MSRA, MTERF4, MUC1, MXD1, MYO5C, MYO6, NAAA, NAGK, NAMPT, NAPA, NBEAL2, NCOA1, NDRG2, NEBL, NHLH2, NLRX1, NMRK1, NMU, NOD2, NPEPPS, NPR3, NSG1, NT5C2, NUAK2, NUCB2, OAS1, OCLN, ORMDL2, OSBPL10, OSTF1, OXSR1, P2RY14, P2RY2, PAIP2B, PALMD, PAX9, PCP4, PCYOX1, PDCD6IP, PDLIM2, PDLIM5, PDZD2, PDZD8, PDZK1IP1, PEA15, PELI1, PER2, PGAP4, PGD, PGRMC2, PHACTR2, PHACTR4, PHLDA1, PI3, PIAS1, PIGN, PIK3R1, PIM1, PINK1, PITX1, PKP3, PLAC8, PLAGL1, PLBD1, PLCD1, PLD1, PLEKHG6, PLEKHM1, PLIN3, PLK3, PLLP, PLN, PLXDC2, PLXNA2, PMM1, POF1B, PPDPF, PPFIBP2, PPIC, PPL, PPP1R13L, PPP1R3C, PPP1R7, PROS1, PRRG4, PRSS2, PRSS3, PRSS8, PSCA, PTGS1, PTK6, PTN, RAB11A, RAB11FIP1, RAB14, RAB25, RAB27B, RAB2A, RAB5A, RAB5B, RABGAP1L, RABGGTA, RAD23B, RALA, RANBP9, RAP1A, RAPGEFL1, RASAL1, RASAL2, RASGRP1, RBM47, RBPMS, RC3H2, RER1, RGS5, RHCG, RHOA, RIOK3, RIPK4, RLIG1, RMND5A, RMND5B, RNASE4, RND3, RNF141, RNF39, RORA, RP2, RRAD, RRAGD, RUFY3, S100A10, S100A12, S100A14, S100A9, S100P, SAMD9, SAP18, SAR1B, SASH1, SCEL, SCNN1A, SCNN1B, SEC14L1, SECISBP2L, SELENOP, SEMA3F, SEMA4D, SEPTIN10, SERPINB1, SERPINB13, SERPINB2, SERPINB3, SERPINB4, SERPINB6, SERPINB9, SH3BGRL, SH3BGRL3, SH3GL1, SH3GLB1, SH3GLB2, SH3YL1, SIM2, SLC13A4, SLC16A6, SLC16A7, SLC24A3, SLC26A2, SLC27A6, SLC35C1, SLC37A1, SLC39A2, SLC61A1, SLC6A1, SLC7A1, SLK, SLPI, SLURP1, SMAGP, SMAP1, SMPD2, SMPDL3A, SNX16, SNX24, SNX3, SOCS6, SORBS1, SORBS2, SORT1, SPAG1, SPAG16, SPINK5, SPINT1, SPRR1A, SPRR1B, SPRR2B, SPRR3, SPTLC2, SQOR, SRD5A1, SREK1IP1, SRPX2, SSBP2, STK24, STK39, STN1, STX12, STX7, STYK1, SUCLG2, SULT2B1, SUSD4, SYNGR1, SYNPO2L, TAX1BP1, TCN1, TECR, TF, TFAP2B, TGFBR3, TGM1, TGM3, TGM5, TIAM1, TICAM1, TIMP2, TIPARP, TJP1, TJP2, TJP3, TLR3, TM4SF1, TM7SF2, TMED3, TMEM254, TMEM40, TMEM9B, TMOD3, TMPRSS11D, TMPRSS11E, TMPRSS2, TMPRSS4, TMT1A, TMX4, TOB1, TOLLIP, TOM1, TP53I3, TPCN1, TPD52L1, TPM4, TPPP3, TPSAB1, TPSB2, TRIM13, TRIM16, TRIM29, TRIP10, TRPS1, TSG101, TSPAN6, TSPO, TST, TTC39A, TTC9, TUBB2A, TUBB6, TUT7, TWF1, TXN, UBAP1, UBE2G1, UBL3, UGCG, UGT1A1, UGT1A3, UNC13B, UPK1A, UPK3B, UPP1, USO1, USP25, USP46, USP6NL, VAMP8, VAT1, VAV3, VLDLR, VPS13D, VPS37B, VPS4B, WASL, WDR26, WNK1, WNT4, WNT5B, XK, XYLT1, YOD1, ZBED2, ZDHHC13, ZDHHC3, ZFAND5, ZFP36, ZFYVE21, ZNF185, ZNF365, ZNF426, ZNF750, ZNF91
Column: mmc1.xlsx-down-regulated_DEGs-Gene_symbol
Caption: Multimedia component 1

Paper: PMC10319852
